Gene lists read by software from the paper's tables and supplementary files (Rummagene). Names were converted to human gene symbols, whatever the organism studied; row order is not kept.

Genes (139): ACHE, ACSS2, ACTL6B, AFF1, AKAP13, ALDOA, ALOX12B, AMH, ANKRD13A, AP1G2, AP2M1, AP3B1, APOE, ARHGDIA, ARHGEF3, ARPC4, BCAS1, BCL6, BLK, BPIFA1, BRSK2, CABP1, CACNA1B, CD163, CD44, CEBPB, CHRM1, COL6A1, COPE, CORO1A, COX5B, CPLX1, CST3, CYP11B1, DAPK1, DMBX1, DNAJC1, DTNA, DYDC2, EEF1A2, EIF3G, ELF2, ELL2, EPPK1, ERBIN, ERI3, ETV1, FAIM2, FAM107B, FMNL2, FSD1, G6PD, GABRD, GRB10, GRIN1, GRP, GYPB, HDLBP, HIPK2, HK2, HPCA, HSPA2, IDH3G, IRF2BP2, KLF13, KPNA1, KREMEN1, LAMA2, LIFR, LPAR1, LRATD2, LSM4, LTBP4, MAD1L1, MAP6, MAST1, MBP, MDM4, MED16, MED25, MIF, MRPL4, MT2A, MTSS1, NADSYN1, NOC4L, NTSR2, NUCLEOLIN, OSMR, PAIP2B, PCSK1N, PITPNB, POLH, PPP2R2D, PRDX2, PRKD3, PRUNE2, PTPRC, PXN, QKI, QPCT, RAP2B, RASA4, RASGRF1, RCAN1, REEP6, RHOU, RIMS2, RO60, RPS6, RSPH14, RTL8C, SEC14L1, SF3A2, SHTN1, SIK3, SORBS1, SOS1, SOX4, SRRM1, SRSF3, SSH2, TBL3, TIMM23, TJP2, TMEM161A, TP53INP1, TRA2A, TRIM59, TXNIP, UBALD1, VPS28, WIPF1, WWTR1, YAP1, ZC3H11A, ZIC1, ZMYND8, ZNRD2
Column: pone.0078919.s003.xlsx-seed_genes-SEED_GENES
Caption: from OMIM database were obtained as described in the following, and are reported in **Tables S1**  This file includes seed genes extracted from expression data of AD patients, SNPs that are significantly associated to AD, AD primary drug targets, and AD OMIM genes. The remaining spreadsheets show the lists of genes composing enriched reference modules in AD-related data. They refer to reference modules detected using the differentially expressed genes, drug targets and OMIM genes alone (no enriched modules were found with SNPs), but also describe the composition of reference modules where genes from (1) the union of transcriptomic and genetic signatures, (2) the union of genes identified with transcriptomic, genetic and drug target, and (3) the union of transcriptomic, genetic, drug targets and OMIM genes data are over-represented.(XLSX)  Click here for additional data file

Genes (124): ACLY, ACTB, ACTN2, AKIRIN2, ANKRD12, APLP2, ARF5, ARHGAP21, ARL6IP6, ARPC1A, ARPC4, BCOR, CALM1, CALM2, CALM3, CAPZB, CARD14, CBX3, CCNC, CCT7, CD9, CDC37, CDH16, CEP97, DHCR24, DHRS7B, DTNBP1, EIF1, ELAVL3, EP400, ERC1, EXOSC2, EXOSC3, EXOSC4, FABP3, FAM162A, FANCB, FXR1, GABRD, GAPDH, GGA3, GOLGA2, GPANK1, GRM8, HIP1, HIRA, HNRNPL, HRK, HSP90AB1, HSP90B1, HSPA8, IFI6, KDM4B, KIF1B, KIFAP3, KTN1, LMO4, LRPAP1, LTBP3, MAGI2, MAP1B, MAP4, MED8, MIB1, MORF4L2, MRPS12, MYBBP1A, MYCN, NAV1, NCOA1, NDUFA1, NFAT5, NFYA, NIPBL, NRAP, ODF2, PACSIN1, PARVA, PDE9A, PFKL, PLG, PRKAG2, PSMB4, RAB1A, RAN, RAPH1, RBBP4, RBMX, RGPD5, RTN3, SAP18, SCAMP1, SEMA3A, SEMA6A, SEPTIN7, SGSM2, SNAP25, SPG7, SRRM2, STOML2, SYN3, TBL1XR1, THRA, TMEM9B, TNNT1, TRAPPC4, TUBA1A, TUBA1B, TUBA1C, TUBB, UBR5, UQCRC2, USP39, USP47, WARS1, WNK1, YLPM1, YWHAH, YWHAZ, ZBTB16, ZBTB7A, ZC3H11A, ZHX2, ZNF638
Column: pone.0078919.s003.xlsx-seed_genes-Unnamed_1

Genes (96): ABRAXAS1, ACACB, ACHE, ADCYAP1, AJAP1, AKIRIN2, ANP32B, AURKAIP1, BCL2, BCL6, BICD1, C4A, C4B, CAMK2G, CDK13, CELSR1, CFLAR, CHRNA4, CNOT2, DAZ1, DAZ3, DAZ4, DNASE1, DTNA, ELAVL1, EP400, FERD3L, FH, FOXL1, FYN, GM2A, GNPAT, HIPK2, HMMR, HSPB3, HTR7, ID4, IPO11, JAM3, KCNJ10, KIF23, KTN1, LIFR, LRCH3, MAFF, MAP4K4, MDH1, MKNK2, MLXIP, MMP19, NFIA, NLN, NMBR, NME7, NRXN2, NRXN3, NUMBL, PCSK1, PECAM1, PGF, PITPNC1, PPP6R2, PRSS3, RAB11FIP3, RAB32, RAB3IP, REV1, RGS4, RNF130, RNGTT, ROCK1, SAR1A, SEMA3A, SLC35E1, SMARCA4, SNAP25, SRGAP1, SRRM2, SRSF8, STAT4, STMN2, SV2B, TBL1X, TCF3, TNNC1, TNS1, TRHR, TRPC7, UBASH3A, VSNL1, XAF1, XCL1, XCL2, ZBTB16, ZFP36L1, ZNF518A
Column: pone.0078919.s003.xlsx-seed_genes-Unnamed_2

Genes (118): ACTG1, ADAM33, ATP5F1A, ATP5F1B, ATP5F1C, ATP5MC3, CACNB2, CALY, CCNDBP1, CCT4, CD2BP2, CDC42, CDK13, CLU, CNOT10, COPE, DERL3, DLD, DZIP3, EID1, EIF3C, EIF3K, EPB41L3, EXOC4, FAM162A, FBXO32, GAPDH, GLRB, GNAS, GTF2H5, HIVEP2, HSP90AB1, HSPA8, IARS1, INPP5A, KIAA1217, KIFAP3, KLC1, KLK13, LDHB, LRRFIP1, LUC7L2, MACF1, MAGED2, MAP2K4, MAP2K5, MAPKBP1, MATR3, MBP, MC1R, MCTS1, NACA, NDUFA1, NDUFA7, NLN, NME1, NME2, NRXN3, NVL, OAZ1, PC, PEBP1, PGK1, PLPP1, PLPP2, POR, PPEF1, PPP6R2, PPP6R3, PRDX5, PRMT5, PSAP, PSMA1, PSMA3, PSMA5, PSMB4, PSMB7, PSMD10, PSMD4, RABEP1, RAN, RAP1GDS1, RASGRF1, RGS4, RHOB, ROCK1, RPL3, SAP18, SGCA, SHOX, SKP1, SLC35E1, SMARCA4, SNAP25, SNRNP70, SNU13, SOD1, SRGAP1, STXBP6, TCAP, TEF, TRAPPC4, TSHR, TUBA1A, TUBA1B, TUBA1C, TUBB3, TUBB4B, TXN, UBE2D3, UGP2, UQCRC1, UQCRC2, UQCRFS1, VDAC3, VSNL1, YWHAB, ZNF488
Column: pone.0078919.s003.xlsx-seed_genes-Unnamed_3

Genes (108): ACACB, ACVRL1, ADCYAP1, AKAP10, ALPI, B4GALT1, BGN, C4A, C4B, C9, CABLES1, CACNB2, CAMK2G, CASP2, CCDC14, CCL20, CD4, CD84, CDK1, CELSR1, CMTM8, CUL9, CXCR4, DAZ1, DAZ3, DAZ4, DNM3, DOCK7, DRD3, DTNA, EGFR, EHD2, EXOC5, EYA4, EZR, F12, FBXO32, FDFT1, FOXA2, FOXC1, GFAP, GNPAT, HACL2, HDAC1, HDAC9, HIPK2, HNRNPD, HOXD10, ID4, ITGA2B, ITGB5, KCNG2, KCNK15, KIAA1217, KIF1B, KRT19, LMTK2, LRP10, LRP4, MAML2, MAML3, MCHR2, NCOA1, NCOR2, NFASC, NFIA, NLN, NOTCH2, NRXN2, ONECUT1, P2RY2, PARP10, PBXIP1, PCP4, PDE4DIP, PDZD2, PITPNC1, PLEKHA5, PLXNB2, POU4F1, PTK2, PTN, PTPN2, PTPRA, RAB6A, RPS6KA4, RRAGB, S1PR5, SCT, SEMG1, SH3GL3, SHANK2, SIK3, SLC35E1, SMC3, SST, THBS1, TM2D1, TNFSF11, TREX2, TRIOBP, TTLL5, WT1, WWOX, ZBTB16, ZC3H7B, ZFP36L1, ZNF638
Column: pone.0078919.s003.xlsx-seed_genes-Unnamed_4

Genes (112): ABTB1, ACTA2, ADAM12, ADAM9, ADAMTS1, ADCYAP1, AHDC1, ARID1B, ARRB1, ATF5, BCL2L13, BMPR2, BRD10, BUB1, CALB1, CALM3, CAMK2D, CCN1, CCN4, CD200, CD86, CENPE, CETP, CFL1, CIRBP, CRB2, CRIP1, DHRS7B, DOK3, DUSP4, EFNA5, EIF3M, EPB41L3, EZR, FOS, FOXM1, GABRA1, GDA, GMEB1, GPATCH8, GTF2H2, GULP1, HSPA8, HTR1B, IFT140, ITGAX, KCNQ5, LEF1, LPA, LRP1, LSM2, LUM, MAL2, MCTS1, MGP, MYH1, MYH11, MYL9, NAP1L5, NCS1, NDE1, NME1, NME2, NOS1, NPAS4, NRXN3, PCSK6, PDGFD, PDPN, PGK1, PIAS2, PLN, POFUT1, PPP2CB, PPP2R5E, PPP4R4, PYGO1, RAB1A, RAB2A, RAB3C, RAG2, RASA4, RCAN1, RGS4, RIN2, RNF141, RPS6KA2, SCG2, SCOC, SEC23A, SLC16A10, SLC1A6, SLC3A1, SMYD3, SNAP25, SNCA, SOSTDC1, SST, STAT4, STMN1, SUB1, SULT1E1, TAC1, TAGLN, TARS1, TPM2, TYRP1, UBASH3B, UQCRC2, VCX, VSNL1, WIPF3
Column: pone.0078919.s003.xlsx-seed_genes-Unnamed_5

Genes (88): ACVR1C, ALG10, ANLN, ARL11, BRF1, CARD16, CASP1, CATSPER1, CD200R1, CDC42SE2, CDH23, CEP170, CILK1, CLEC4F, CNOT7, COP1, CYP11B1, DDR1, ERC1, ESRRA, ETV3, EYA3, FGF1, GTF2A1L, GUCA1A, HDAC9, HELB, HIPK1, HOXD4, HSH2D, IKBKG, IL12RB1, JAK1, KCNE4, KCNG4, KIF6, KLC3, KNL1, LIN9, MAN1A2, MAP3K6, MAPK1, MBD3L1, MCF2L, MTBP, NEDD1, NLRC4, PLCD3, PPP1R3B, PRUNE2, PTPN11, PTPRC, RAET1E, RAX2, RBBP6, RENBP, RFC2, RFFL, RFX6, RHBDL2, RICTOR, RXFP1, SCARB1, SEC62, SENP8, SIM1, SLAMF6, SLC4A1, SLC9A7, SNX18, STMN1, STX6, TAF8, THRA, TIRAP, TLR4, TMEM67, TNFRSF10A, TRDN, TRIOBP, TSSK3, UCN3, UHMK1, VTI1A, WFDC2, ZNF101, ZNF417, ZSCAN20
Column: pone.0078919.s003.xlsx-seed_genes-Unnamed_6

Genes (183): ABCC8, ACHE, ADAM10, ADAM9, ADORA1, ADRA2A, ADRA2C, AGER, AGTR1, APCS, APH1A, APH1B, APOA1, APP, BACE1, BCHE, BCL2, CCR5, CDK1, CDK10, CDK11A, CDK11B, CDK12, CDK13, CDK14, CDK15, CDK16, CDK17, CDK18, CDK19, CDK2, CDK20, CDK3, CDK4, CDK5, CDK5R1, CDK5R2, CDK6, CDK7, CDK8, CDK9, CDKN1A, CDKN3, CHRM1, CHRM2, CHRM3, CHRNA4, CHRNA7, CLCN2, CNR1, CNR2, CSF1, CTSB, CTSS, DRD2, ESR1, ESR2, FCGR1A, FCGR2A, FCGR2B, FCGR2C, FCGR3A, FCGR3B, FGFR1, FGFR2, FGFR3, FGFR4, FLG, FNTA, FNTB, FPR2, GABRA1, GABRA2, GABRA3, GABRA4, GABRA5, GABRA6, GABRB1, GABRB2, GABRB3, GABRD, GABRE, GABRG1, GABRG2, GABRG3, GABRP, GABRQ, GABRR1, GABRR2, GABRR3, GNRHR, GRIA1, GRIA2, GRIA3, GRIA4, GRIN1, GRIN2A, GRIN2B, GRIN2C, GRIN2D, GRIN3A, GRIN3B, GRM1, GRM2, GRM3, GRM4, GRM5, GRM6, GRM7, GRM8, GSK3A, GSK3B, GUCY1A1, GUCY1A2, GUCY1B1, HDAC1, HDAC10, HDAC11, HDAC2, HDAC3, HDAC4, HDAC5, HDAC6, HDAC7, HDAC8, HDAC9, HMGCR, HMOX1, HRH3, HTR1A, HTR2A, HTR4, HTR6, IFNAR1, IFNAR2, IL1B, INSR, KCNA1, KIT, LEPR, LNPEP, LRRK2, MAOB, MT-CO1, MT-CO2, NCSTN, NFKB1, NGF, NISCH, NOS3, NR3C1, NTRK1, PDE1A, PDE1B, PDE1C, PDE4A, PDE4B, PDE4C, PDE4D, PLA2G7, PPARA, PPARD, PPARG, PPP3CA, PREP, PRKAA1, PRKAA2, PRKCI, PSEN1, PSEN2, PSENEN, PTGS1, PTGS2, QPCT, RRM1, RRM2, SERPINE1, SIGMAR1, SLC6A3, SOD1, SPHK2, TNF, TNFRSF1A
Column: pone.0078919.s003.xlsx-seed_genes-Unnamed_7

Genes (9): ABCA7, BIN1, CD2AP, CD33, CLU, CR1, MS4A4E, MS4A6A, PICALM
Column: pone.0078919.s003.xlsx-seed_genes-Unnamed_8

Genes (646): A1CF, ABCA1, ABCA12, ABCA2, ABCA7, ABCB1, ABCC2, ABCC8, ABCC9, ABCG1, ABCG4, ABCG5, ACAD8, ACAN, ACAT2, ACE, ACHE, ACO2, ACOT2, ACSL4, ACTA2, ADAM10, ADAM12, ADAM17, ADAM9, ADCYAP1R1, ADORA2A, ADORA2B, ADRA1A, ADRA2A, ADRB1, ADRB2, ADRB3, AGER, AGPAT1, AGT, AHR, AHSG, AKAP8, AKT2, ALB, ALDH18A1, ALDH2, ALOX5, ALOX5AP, ANK3, ANXA8, AP3M1, APBA1, APBB1, APBB1IP, APBB2, APEX1, APH1A, APH1B, APOA1, APOA2, APOA4, APOA5, APOB, APOBEC1, APOBEC2, APOC1, APOC2, APOC3, APOC4, APOD, APOE, APOM, APP, AR, ARID4A, ARID5B, ARL5B, ARMS2, ARSB, ART3, ATF7, ATP6V0A4, ATXN1, AVPR1A, BACE1, BACE2, BAG3, BCAM, BCHE, BCL2, BCL3, BCR, BDNF, BICC1, BIN1, BIRC3, BLMH, C1R, C2, C4A, C4B, CACNB2, CALHM1, CALHM2, CALHM3, CAMK1G, CAMK2G, CAND1, CARD8, CASP3, CASP4, CASP6, CASP8, CAST, CAT, CAV1, CAV3, CBLC, CBS, CCDC134, CCL2, CCL3, CCL5, CCL8, CCNT1, CCR2, CCR5, CD14, CD2AP, CD33, CD36, CD40, CDK5, CDK5R1, CDKN2A, CDX2, CECR2, CELF2, CETP, CFB, CFH, CH25H, CHAT, CHD4, CHRFAM7A, CHRM1, CHRNA2, CHRNA3, CHRNA4, CHRNA6, CHRNA7, CHRNB2, CHRNB4, CHST3, CLCNKB, CLPTM1, CLU, CNTF, COG2, COL11A1, COL25A1, COMT, COX10, COX15, CPE, CR1, CRH, CRHBP, CRP, CSF1, CSK, CSN1S1, CST3, CTNNA3, CTSD, CTSG, CTSS, CXCL1, CXCL10, CXCL12, CXCL8, CYP17A1, CYP19A1, CYP1A1, CYP2C19, CYP2C8, CYP2D6, CYP39A1, CYP46A1, CYP4F3, DAPK1, DBH, DGKB, DHCR24, DKK1, DLD, DLST, DNAJC12, DNAJC28, DNM2, DNMBP, DOP1B, DPYS, DRD3, DRD4, DSC1, DVL1, DYRK1A, EBF3, EBP, ECE1, ECHS1, EFEMP1, EFNA5, EGR2, EIF2AK2, ENPP1, ENPP2, ENTPD7, EPC2, EPHA1, EPHA4, ERCC2, ERCC4, ESR1, ESR2, EVA1C, EXOC3L2, F11R, F13A1, FABP2, FABP4, FADD, FAS, FBP1, FCER1G, FDPS, FGF1, FGL2, FLOT1, FOS, FOXO3, FTSJ3, FYN, GAB2, GAL, GALP, GAPDH, GAPDHS, GBA1, GBP2, GC, GCK, GLO1, GLOD4, GLP1R, GMEB1, GMEB2, GNA11, GNB3, GOLM1, GOT1, GPD1, GRB10, GRB14, GRB2, GRB7, GRIN2B, GRIN3A, GRIN3B, GRN, GSK3B, GSTM1, GSTM3, GSTM4, GSTO1, GSTO2, GSTP1, GSTT1, GSTZ1, GYS1, GYS2, HACD1, HBG2, HECTD2, HFE, HHEX, HIF1A, HK1, HK2, HMGCR, HMGCS1, HMGCS2, HMMR, HMOX1, HMOX2, HNF1B, HNF4A, HPCAL1, HPSE2, HSD11B1, HSD11B2, HSPA1A, HSPA1B, HSPA1L, HSPA5, HSPG2, HTR2A, HTR2C, HTR6, HTRA1, ICAM1, IDE, IFFO1, IFNG, IFT74, IGF1, IGF1R, IL10, IL18, IL1A, IL1B, IL1RN, IL33, IL4, IL6, INPPL1, INS, INSR, IREB2, IRF6, IRS1, KANSL2, KAT6B, KCNJ11, KCNJ6, KCNMA1, KIF11, KIF18B, KLC1, KLF5, KLK1, LAMB1, LCK, LDLR, LHB, LHCGR, LIPA, LIPC, LIPE, LIPF, LMNA, LPA, LPAR5, LPL, LRAT, LRP1, LRP2, LRP3, LRP6, LRP8, LRPAP1, LRRK2, LRRTM3, LSS, LTA, M6PR, MAGI2, MALRD1, MAOA, MAOB, MAPK8IP1, MARCHF5, MC2R, MCM3AP, MEF2A, MEFV, MICA, MICB, MIF, MINDY1, MINPP1, MME, MMP1, MMP3, MMP9, MPO, MS4A4A, MS4A4E, MS4A6A, MT-ATP6, MT-ATP8, MT-CO2, MT-CO3, MT-CYB, MT-ND1, MT-ND2, MT-ND3, MT-ND4, MT-ND4L, MT-ND5, MT-ND6, MTFP1, MTHFD1, MTHFD1L, MTHFR, MTR, MYH13, MYH8, NAT1, NAT2, NAXE, NCAM2, NCAPD2, NCOA2, NCSTN, NDST2, NDUFA3, NDUFA6, NDUFA8, NDUFB7, NDUFB8, NDUFS1, NDUFS4, NDUFS7, NECTIN2, NEDD9, NEURL1, NEUROD1, NEUROG3, NFKBIA, NGB, NGF, NGFR, NOS1, NOS2, NOS3, NOTCH4, NPC1, NPC2, NPY, NQO1, NR1H2, NR3C1, NRG1, NTRK1, NTRK2, NUDT1, NUMB, NXPH1, OAT, OGG1, OLIG2, OLR1, OPTN, OTC, PARP1, PAX4, PCDH11X, PCED1B, PCGF5, PCK1, PCK2, PCSK9, PDCD11, PDE3B, PFKM, PGAM1, PGBD1, PHKG2, PICALM, PIK3R1, PIN1, PITRM1, PLA2G1B, PLAT, PLAU, PLCE1, PLCG1, PLG, PMVK, PNLIPRP1, PNMT, POMT1, POMT2, PON1, PON2, PON3, POU2F1, PPARA, PPARD, PPARG, PPARGC1A, PPIL2, PPM1H, PPP1CC, PPP1R10, PPP1R3A, PPP1R3C, PPP2R1A, PPP2R2B, PPP3CB, PRDX6, PRKAA1, PRKAB2, PRND, PRNP, PRUNE2, PSAP, PSEN1, PSEN2, PSENEN, PSMB7, PSMB9, PTEN, PTGS2, PYY, PZP, RASSF4, RELN, REN, RFC1, RFTN1, RGS4, RGS6, RPS15, RPS6KA2, RTN3, RUNX1, RXRA, RXRB, RXRG, S100B, SAMSN1, SAR1A, SCARB1, SCD, SEC24C, SEL1L, SEMA4D, SEPTIN3, SERPINA1, SERPINA3, SERPINE1, SERPINF2, SFRP5, SGPL1, SGPP1, SH3PXD2A, SIGMAR1, SIRT1, SLC11A1, SLC11A2, SLC18A3, SLC2A2, SLC6A3, SLC6A4, SLIT1, SLK, SMAD3, SNCA, SNCAIP, SNCG, SOAT1, SOD2, SORCS1, SORCS2, SORCS3, SORL1, SORT1, SOS1, SOS2, SREBF1, SRP72, SST, STH, SUPV3L1, SYN3, TACR2, TANC2, TANK, TAP1, TAP2, TAPBPL, TARDBP, TBP, TCF7L2, TCN1, TCN2, TET1, TF, TFAM, TFCP2, TGFB1, TGM4, THRA, TIMP1, TLL2, TLR4, TM4SF5, TMC5, TMED8, TMEM132C, TMEM63C, TMPRSS15, TNF, TNFRSF14, TNFRSF1A, TNFRSF1B, TNFRSF4, TNFRSF8, TNK1, TNMD, TOMM40, TP53, TP63, TP73, TPH1, TRAF2, TRAK2, TREM2, TRPC4AP, TSPAN15, TTR, TUBB, UBD, UBE2D1, UBE2I, UBQLN1, UCHL1, UCP2, USF1, USF2, VCL, VCP, VDR, VEGFA, VLDLR, VPS26A, VPS35, WHRN, WNT8B, WRN, WWC1, XRCC1, YWHAZ, ZNF202, ZNF292, ZWINT
Column: pone.0078919.s003.xlsx-seed_genes-Unnamed_9

Genes (16): A2M, ABCA7, ACE, ADAM10, APBB2, APOE, APP, BLMH, HFE, MPO, NOS3, PAXIP1, PLAU, PSEN1, PSEN2, SORL1
Column: pone.0078919.s003.xlsx-seed_genes-Unnamed_10

Genes (20): AMH, ATP6AP2, COL25A1, ENSA, FLG, HACL1, IAPP, KCTD15, MCHR1, MCHR2, PCSK1, PCSK1N, PCSK2, PCSK5, PCSK6, PMCH, REN, RENBP, SCG5, ZMYND19
Column: pone.0078919.s003.xlsx-modules_1_dataset-mRNA_expression

Genes (43): B3GALT4, CCNC, CDK8, CELSR3, DCK, DDX19B, DHRS7B, FOXJ3, IFT140, MED11, MED12, MED13, MED13L, MED14, MED16, MED17, MED18, MED19, MED20, MED22, MED23, MED25, MED26, MED27, MED28, MED29, MED30, MED6, MED7, MED8, MED9, MOCS2, RPL9, RWDD2B, SCAPER, SWAP70, THOC5, THOC7, UACA, UBALD1, USP47, USP49, WDTC1
Column: pone.0078919.s003.xlsx-modules_1_dataset-Unnamed_1

Genes (50): APC2, CLASP2, CLIP1, CLIP2, CTDSP1, CTDSP2, CTDSPL, DRG1, DRG2, ELF2, IFT172, IL36RN, ISL1, ISL2, LDB1, LDB2, LHX1, LHX3, LHX4, LMO1, LMO2, LMO4, LMX1A, LMX1B, LYL1, MAPRE2, MAPRE3, NBPF3, NHLH1, PECR, PITPNB, POLG, RLIM, RWDD1, SEC16A, SEC23A, SEC23B, SEC24B, SEC24C, SEC24D, SNAI1, SSBP1, SSBP2, SSBP3, SSBP4, TAL2, TCF21, TSEN15, TSEN34, ZNF675
Column: pone.0078919.s003.xlsx-modules_1_dataset-Unnamed_2

Genes (369): ABCA4, ABHD16A, ACADM, ACO2, ACSL3, AKAP8L, ALOX12B, ANPEP, ARSF, ASXL2, ATP5MC3, BANF1, BORCS5, CCNL1, CCNL2, CCT2, CCT6A, CD101, CD2BP2, CD58, CDA, CDK11A, CDK12, CDK19, CEP95, CIRBP, CLIC1, CLIC2, CLK1, CLNS1A, CLP1, CLPB, CNBP, CNDP1, CNDP2, CNGB1, COL23A1, CPSF2, CPSF3, CSDE1, CSH2, CTCF, CTDP1, CYFIP1, DBN1, DDIT4L, DDX1, DDX17, DDX20, DDX6, DHX9, DNAJA1, DUSP11, EAF1, EAF2, EIF2S3, ELL, ELL2, ELOA, ELOF1, EMD, ETF1, ETV3, FARSA, FASN, FBL, FBXO33, FERMT1, FLII, FMN1, FMNL1, FMNL2, FMNL3, FMR1, FUS, G6PD, GAR1, GBE1, GEMIN4, GEMIN5, GEMIN6, GEMIN7, GIGYF2, GMCL1, GMPS, GPC1, GPRC5C, GRHPR, GSPT1, GSPT2, HJURP, HM13, HMG20B, HNRNPA1, HNRNPA2B1, HNRNPA3, HNRNPD, HNRNPF, HNRNPH1, HNRNPK, HNRNPL, HNRNPR, HNRNPU, HSD17B4, HTATSF1, IDH1, IDH3A, IDH3B, IDH3G, IFNL1, IFNLR1, IGF2BP2, IGHMBP2, ILF3, IMPDH2, IREB2, IWS1, JPT1, KCTD3, KHDC4, KHDRBS2, KHDRBS3, KIF2B, KIF4A, KRI1, LBR, LDHB, LMNA, LMNB1, LRRFIP1, LRRFIP2, LSM1, LSM10, LSM11, LSM2, LSM3, LSM4, LSM5, LSM6, LSM7, LUC7L3, MAOA, MATR3, MINDY1, MMP11, MRPS22, MRPS26, MT-ND3, MT-ND4, MTHFR, MYH1, MYH13, NAA38, NARF, NARS1, NBAS, NCBP1, NCBP2, NDRG1, NDRG2, NDUFAF3, NIPBL, NKTR, NUFIP2, OGA, OLA1, OLFM2, OSTF1, PABPC1, PABPN1, PAIP2, PAIP2B, PAN2, PAN3, PAPOLA, PBLD, PCBP1, PCBP2, PCBP3, PCIF1, PCSK7, PGD, PGK1, PHGDH, PIN4, PKM, PLEKHA5, PNISR, PNN, POLR2A, PPIG, PPIH, PPP2R2D, PRCC, PRDX4, PRM1, PRMT1, PRMT3, PRMT5, PRMT8, PRP4K, PRPF18, PRPF4, PRPF40A, PRPF8, PRPH, PRPH2, PSG5, PSPC1, PTBP1, PTGS2, PUF60, RAB29, RALY, RAVER2, RBM11, RBM12, RBM42, RBM7, RBMX, RBMXL2, RBMY1A1, RETN, REXO1, RNPS1, ROBO1, ROBO2, ROM1, RP9, RPL21, RPL24, RPL3, RPL4, RPLP0, RPS16, RPS26, RPS6, RPS8, RRP1B, RSL24D1, SAFB, SAP30BP, SART1, SCAF11, SEC16A, SEC23A, SEC24B, SEC24C, SERPINB2, SF1, SF3A1, SF3A2, SF3A3, SF3B2, SF3B4, SFPQ, SH3GLB2, SHMT2, SLBP, SLIT1, SLIT2, SLIT3, SMN1, SMN2, SMNDC1, SNRNP70, SNRPA, SNRPA1, SNRPB, SNRPB2, SNRPC, SNRPD1, SNRPD2, SNRPD3, SNRPE, SNRPF, SNRPG, SPAG7, SPRY1, SREK1, SRGAP2, SRP54, SRPK1, SRPK2, SRPK3, SRRM1, SRRM2, SRSF1, SRSF10, SRSF11, SRSF2, SRSF3, SRSF4, SRSF5, SRSF6, SRSF7, SRSF8, SRSF9, SSRP1, ST13, STAU1, STIM1, STIM2, STOML2, STRAP, STT3A, STXBP2, STXBP3, SUMO4, SUPT4H1, SUPT5H, SYCP3, TACC1, TACC3, TALDO1, TARS1, TCEA1, TCEAL9, TCERG1, TFPT, THRAP3, THUMPD3, TIAL1, TLE3, TM4SF1, TMEM147, TMEM214, TMEM222, TMPO, TNPO3, TOR1AIP1, TPM4, TRA2A, TRA2B, TRAK1, TRAPPC2, TSR2, TTF2, TUBA1C, TXNL1, TXNL4A, U2AF1, U2AF2, UBE2V1, UBL5, UBR4, UGP2, URB2, WBP11, WBP4, WDR62, WDR77, YBX1, YLPM1, YTHDC1, ZCCHC17, ZCCHC8, ZMYM2, ZNF155, ZNF202, ZNF239, ZNF341, ZNF346, ZNF473, ZNF598, ZNF689, ZNF74, ZRANB2, ZRSR2
Column: pone.0078919.s003.xlsx-modules_1_dataset-Unnamed_3

Genes (543): A1CF, ABCA4, ABCC8, ABCC9, ACADM, ACO2, ACSL3, ADAP1, ADAR, AKAP8L, ALOX12B, ANP32A, ANP32B, ANPEP, AP3B2, APOBEC1, APOBEC2, ARSF, ASXL2, B3GALT4, BANF1, BCHE, BMP2K, BORCS5, BTF3, C1QBP, CASC3, CCDC92, CCHCR1, CCNL1, CCNL2, CCT2, CCT6A, CD101, CD2BP2, CD58, CDA, CDK11A, CDK12, CDK19, CELF2, CEP95, CHD1, CHGB, CHKA, CIRBP, CLIC1, CLIC2, CLK1, CLNS1A, CLP1, CLPB, CNBP, CNDP1, CNDP2, CNGB1, COL23A1, COLQ, CPSF2, CPSF3, CSDE1, CSE1L, CSH2, CTCF, CTDP1, CTDSP1, CTDSP2, CTDSPL, CYFIP1, DBN1, DDIT4L, DDX1, DDX17, DDX19B, DDX20, DDX3X, DDX6, DHX9, DNAJA1, DOHH, DOK7, DOT1L, DPPA3, DUSP11, DYRK1A, EAF1, EAF2, EIF2S3, EIF5A, ELAVL1, ELL, ELL2, ELOA, ELOF1, EMD, ENO2, ENSA, ETF1, ETV3, FAM131A, FAM32A, FARSA, FASN, FBL, FBXO33, FERMT1, FLII, FMN1, FMNL1, FMNL2, FMNL3, FMR1, FUS, G6PD, GAN, GAR1, GBE1, GEMIN4, GEMIN5, GEMIN6, GEMIN7, GIGYF2, GLMN, GMCL1, GMPS, GPC1, GPRASP3, GRHPR, GSPT1, GSPT2, H1-0, HABP4, HARS1, HDLBP, HJURP, HMG20B, HMGXB4, HNRNPA1, HNRNPA2B1, HNRNPA3, HNRNPD, HNRNPF, HNRNPH1, HNRNPK, HNRNPL, HNRNPR, HNRNPU, HNRNPUL1, HSD17B4, HTATSF1, IDH1, IDH3A, IDH3B, IDH3G, IFNL1, IFNLR1, IGF2BP2, IGHMBP2, IL17B, IL17RB, IL25, ILF3, IMPDH2, IPO5, IPO7, IPO8, IREB2, IWS1, JPT1, KCNJ11, KCNJ8, KCTD3, KHDC4, KHDRBS2, KHDRBS3, KIF2B, KIF4A, KPNA6, KPNB1, KRI1, LBR, LDHA, LDHB, LMNA, LMNB1, LRRFIP1, LRRFIP2, LSM1, LSM10, LSM11, LSM2, LSM3, LSM4, LSM5, LSM6, LSM7, LUC7L3, MAGED4B, MAOA, MAP1B, MAPK6, MATR3, MBP, MED21, MELK, MGLL, MICU2, MINDY1, MLLT10, MMP11, MOGS, MRPS22, MRPS26, MTHFR, MUSK, MYH1, MYH13, NAA38, NARF, NARS1, NBAS, NCBP1, NCBP2, NDRG1, NDRG2, NDUFAF3, NDUFS7, NDUFV3, NEK7, NEK9, NIPBL, NKTR, NMD3, NOVA1, NPLOC4, NSFL1C, NSMF, NUFIP2, NUP107, NUP133, NUP153, NUP214, NUP50, NUP54, NUP58, NUP62, NUP88, NUP98, NUTF2, NVL, NXF1, NXF2, NXF3, NXT1, NXT2, OGA, OGG1, OLA1, OLFM2, OPN1MW, OSTF1, PAAF1, PABPC1, PABPN1, PAFAH1B2, PAIP1, PAIP2, PAIP2B, PAN2, PAN3, PAPOLA, PBLD, PCBP1, PCBP2, PCBP3, PCIF1, PCSK7, PGD, PGK1, PHAX, PHGDH, PHYHIP, PIN4, PKM, PLEKHA5, PNISR, PNN, PNPLA2, POLR2A, POLR2B, POLR2C, POLR2D, POLR2E, POLR2F, POLR2G, POLR2H, POLR2I, POLR2K, POLR2L, PPIG, PPIH, PPP1CB, PPP1R12C, PPP2R2D, PRAME, PRCC, PRDX4, PRM1, PRMT1, PRMT3, PRMT5, PRMT8, PRP4K, PRPF18, PRPF4, PRPF40A, PRPF8, PRPH, PRPH2, PSG5, PSMC1, PSMC2, PSMD2, PSMD5, PSPC1, PTBP1, PUF60, RAB29, RAE1, RAG2, RALY, RAN, RANBP1, RANBP2, RANBP3, RANGRF, RAVER2, RBM11, RBM42, RBM7, RBMX, RBMXL2, RBMY1A1, RCC1, RETN, REXO1, RGPD5, RNPS1, ROBO1, ROBO2, ROCK2, ROM1, RP9, RPL13, RPL17, RPL21, RPL22, RPL23, RPL23A, RPL24, RPL3, RPL5, RPL6, RPLP0, RPS16, RPS26, RPS6, RPS7, RPS8, RPS9, RRP1B, RSL24D1, RWDD2B, SAFB, SAFB2, SAP30BP, SART1, SCAF11, SERPINB2, SF1, SF3A1, SF3A2, SF3A3, SF3B1, SF3B2, SF3B3, SF3B4, SFPQ, SH3GLB2, SHMT2, SLBP, SLC29A1, SLC6A4, SLIT1, SLIT2, SLIT3, SMARCC2, SMN1, SMN2, SMNDC1, SNAI1, SNRNP70, SNRPA, SNRPA1, SNRPB, SNRPB2, SNRPC, SNRPD1, SNRPD2, SNRPD3, SNRPE, SNRPF, SNRPG, SNUPN, SPAG8, SPRY1, SREK1, SRGAP2, SRGAP3, SRP14, SRP19, SRP54, SRP9, SRPK1, SRPK2, SRPK3, SRRM1, SRRM2, SRSF1, SRSF10, SRSF11, SRSF2, SRSF3, SRSF4, SRSF5, SRSF6, SRSF7, SRSF8, SRSF9, SSRP1, ST13, ST3GAL2, STAR, STAU1, STIM1, STIM2, STOML2, STRAP, STT3A, STXBP2, STXBP3, SUMO4, SUPT4H1, SUPT5H, SUPV3L1, SYCP3, SYNE1, TAF15, TALDO1, TARS1, TBCB, TCEA1, TCEAL9, TCERG1, TFPT, THRAP3, THUMPD3, TIAL1, TIMM17A, TIMM17B, TIMM23, TIMM44, TIMM50, TLE3, TM4SF1, TMEM214, TMPO, TNIP1, TNNT3, TNPO1, TNPO2, TNPO3, TOR1AIP1, TPM4, TPR, TRA2A, TRA2B, TRAK1, TRAPPC2, TSR2, TTF2, TUBA1C, TWF2, TXNL1, TXNL4A, U2AF1, U2AF2, UBE2V1, UBE2W, UBE3C, UBE4A, UBL5, UBLCP1, UBR4, UBR5, UBXN2B, UBXN6, UFD1, UGP2, URB2, VCP, VCPIP1, WBP11, WBP4, WDR62, WDR77, WHR1, XPO1, XPO4, XPO5, XPO7, XPOT, YBX1, YBX3, YLPM1, YTHDC1, ZCCHC17, ZCCHC8, ZFP36L1, ZMYM2, ZNF155, ZNF202, ZNF239, ZNF341, ZNF346, ZNF384, ZNF473, ZNF598, ZNF622, ZNF689, ZNF74, ZRANB2, ZRSR2
Column: pone.0078919.s003.xlsx-modules_1_dataset-Unnamed_4

Genes (662): A1CF, AAGAB, ABCA4, ABHD16A, ACADM, ACO2, ACSL3, ACSS2, ADAP1, ADAR, AGO1, AGO2, AKAP8L, AKR1A1, ALDOA, ALOX12B, ALYREF, ANP32A, ANP32B, AP3B2, APOBEC1, APOBEC2, ARHGAP18, ARSF, ASXL2, ATP5MC3, B3GALT4, B9D1, BANF1, BMP2K, BORCS5, CASC3, CCDC88B, CCDC92, CCHCR1, CCNL1, CCNL2, CCT2, CCT5, CCT6A, CD101, CD2BP2, CD58, CDA, CDK11A, CDK12, CDK13, CDK19, CELF2, CEP95, CHD1, CHGB, CHKA, CHPF, CLIC1, CLIC2, CLK1, CLNS1A, CLP1, CLPB, CNBP, CNDP1, CNDP2, CNGB1, COL23A1, CPSF2, CPSF3, CRX, CSDE1, CSE1L, CSH2, CTCF, CTDP1, CTDSP1, CTDSP2, CTDSPL, CWC22, CYFIP1, DBN1, DCP1A, DCP1B, DCP2, DCTN3, DDIT4L, DDX1, DDX17, DDX19B, DDX20, DDX39A, DDX3X, DDX4, DDX6, DHPS, DHX9, DICER1, DIS3, DNAJA1, DNAJC30, DOHH, DPH1, DPP7, DPPA3, DUSP11, DXO, DYNC1I1, DYNLRB1, DYRK1A, EAF1, EAF2, EDC3, EIF1, EIF1AX, EIF1AY, EIF2S3, EIF3A, EIF3B, EIF3C, EIF3D, EIF3G, EIF3H, EIF3I, EIF3J, EIF3K, EIF3L, EIF3M, EIF4A1, EIF4A2, EIF4A3, EIF4B, EIF4E, EIF4EBP2, EIF4EBP3, EIF4G1, EIF4G2, EIF4G3, EIF5, EIF5A, EIF5A2, EIF5B, ELAVL1, ELL, ELL2, ELOA, ELOF1, EMD, EMX2, ETF1, ETV3, EXOSC1, EXOSC10, EXOSC2, EXOSC3, EXOSC4, EXOSC5, EXOSC6, EXOSC7, EXOSC8, EXOSC9, FAM131A, FAM32A, FARSA, FASN, FBL, FBXO33, FERMT1, FERMT3, FIZ1, FMN1, FMNL1, FMNL2, FMNL3, FMR1, FOXN3, FUS, G6PD, GALNT13, GAN, GAR1, GBE1, GEMIN4, GEMIN5, GEMIN6, GEMIN7, GIGYF2, GLMN, GMCL1, GMPS, GNPTG, GPC1, GPD2, GPRASP3, GPRC5C, GRHPR, GSPT1, GSPT2, H1-0, H2AC18, HARS1, HDLBP, HEATR1, HELZ, HJURP, HM13, HMG20B, HNRNPA1, HNRNPA2B1, HNRNPA3, HNRNPD, HNRNPF, HNRNPH1, HNRNPK, HNRNPL, HNRNPLL, HNRNPR, HNRNPU, HNRNPUL1, HSD17B4, HTATSF1, IDH1, IDH3A, IDH3B, IDH3G, IFITM2, IGF2BP2, IGHMBP2, ILF3, IMPDH2, IP6K1, IPO13, IPO5, IPO7, IPO8, IREB2, IWS1, JPT1, KATNA1, KATNB1, KCTD3, KHDC4, KHDRBS2, KHSRP, KIF2B, KIF4A, KPNA6, KPNB1, KRI1, LBR, LDHA, LDHB, LIPE, LMNA, LMNB1, LRRC8D, LSM1, LSM10, LSM11, LSM2, LSM3, LSM4, LSM5, LSM6, LSM7, LUC7L3, MAGED4B, MAGOH, MAOA, MAP1B, MAPK6, MATR3, MBP, MELK, MGLL, MICU2, MINDY1, MKNK1, MKRN1, MMP11, MOCS2, MOCS3, MOGS, MRPS22, MRPS26, MT-ND3, MT-ND4, MTHFR, MTREX, MYH1, MYH13, NAA38, NADSYN1, NARF, NARS1, NBAS, NCBP1, NCBP2, NDRG1, NDRG2, NDUFA13, NDUFAF3, NDUFV3, NEK7, NEK9, NIPBL, NKTR, NMD3, NOB1, NOVA1, NPLOC4, NRL, NSFL1C, NSMF, NUFIP2, NUP107, NUP133, NUP153, NUP160, NUP210, NUP214, NUP50, NUP54, NUP58, NUP62, NUP88, NUP98, NUTF2, NVL, NXF1, NXF2, NXF3, NXT1, NXT2, OGA, OGG1, OLA1, OLFM2, OPN1MW, OSTF1, PABPC1, PABPN1, PAFAH1B2, PAIP1, PAIP2, PAIP2B, PAN2, PAN3, PAPOLA, PARN, PBLD, PBX2, PCBP1, PCBP2, PCBP3, PCIF1, PCSK7, PDCD4, PGD, PGK1, PHAX, PHGDH, PHYHIP, PIN4, PIWIL1, PIWIL2, PIWIL4, PKM, PLEKHA5, PLEKHB2, PNISR, PNN, PNPLA2, POLR2A, POLR2B, POLR2C, POLR2D, POLR2E, POLR2F, POLR2G, POLR2H, POLR2I, POLR2K, POLR2L, PPIG, PPIH, PPP2R2D, PRAME, PRCC, PRDX3, PRDX4, PRKRA, PRM1, PRMT1, PRMT3, PRMT5, PRMT8, PRP4K, PRPF18, PRPF4, PRPF40A, PRPF8, PRPH, PRPH2, PSG5, PSPC1, PTBP1, PTGES2, PTGS2, PUF60, RAB29, RAB3GAP1, RAB3GAP2, RAE1, RAG2, RALY, RAN, RANBP1, RANBP2, RANBP3, RANGRF, RAVER2, RAX2, RBBP6, RBM11, RBM12, RBM42, RBM8A, RBMXL2, RBMY1A1, RCC1, RETN, REXO1, RGPD5, RNPS1, ROBO1, ROBO2, ROM1, RP9, RPE, RPL13, RPL17, RPL21, RPL22, RPL23, RPL23A, RPL24, RPL3, RPL4, RPL5, RPL9, RPLP0, RPRD2, RPS13, RPS14, RPS15, RPS16, RPS20, RPS26, RPS3, RPS6, RPS6KC1, RPS7, RPS8, RPS9, RRP1B, RSL24D1, RWDD2B, SAFB, SAFB2, SAP30BP, SARNP, SART1, SCAF11, SEC13, SEC16B, SEC31A, SERPINB2, SF1, SF3A1, SF3A2, SF3A3, SF3B1, SF3B2, SF3B3, SF3B4, SFPQ, SH3GLB2, SHMT2, SKIC2, SLBP, SLC29A1, SLC6A4, SLIT1, SLIT2, SLIT3, SMARCC2, SMARCD2, SMG1, SMG5, SMG6, SMG7, SMN1, SMN2, SMNDC1, SMPD4, SMYD3, SNAI1, SNRNP70, SNRPA, SNRPA1, SNRPB, SNRPB2, SNRPC, SNRPD1, SNRPD2, SNRPD3, SNRPE, SNRPF, SNRPG, SNUPN, SPAG7, SPAG8, SPATA20, SPMAP2, SPRY1, SREK1, SRGAP2, SRGAP3, SRP14, SRP19, SRP54, SRP9, SRPK1, SRPK2, SRPK3, SRRM1, SRRM2, SRSF1, SRSF10, SRSF11, SRSF2, SRSF3, SRSF4, SRSF5, SRSF6, SRSF7, SRSF8, SRSF9, SSRP1, ST13, STAR, STAU1, STIM1, STIM2, STOML2, STRAP, STT3A, STXBP2, STXBP3, SUMO4, SUPT4H1, SUPT5H, SUPV3L1, SYCP3, TACC1, TACC3, TAF15, TALDO1, TARBP2, TARDBP, TARS1, TBCB, TCEA1, TCEAL9, TCERG1, TFPT, THRAP3, THUMPD3, TIAL1, TIPARP, TLE3, TMEM147, TMEM214, TMEM222, TMPO, TNIP1, TNNT3, TNPO1, TNPO2, TNPO3, TOR1AIP1, TOX4, TPM4, TPR, TRA2A, TRA2B, TRAK1, TRAPPC2, TSR2, TTC19, TTF2, TUBA1C, TWF2, TXNL1, TXNL4A, U2AF1, U2AF2, UBE2V1, UBE2W, UBE4A, UBL5, UBR4, UBXN2B, UBXN6, UFD1, UGP2, UPF1, UPF2, UPF3A, UPF3B, URB2, USP16, USP21, VCP, VCPIP1, WAPL, WBP11, WBP4, WDR1, WDR62, WDR7, WDR77, WHR1, XPO1, XPO4, XPO5, XPO7, XPOT, XRN1, XRN2, YBX1, YLPM1, YTHDC1, ZBTB38, ZCCHC17, ZCCHC8, ZDHHC7, ZFP36, ZFP36L1, ZMYM2, ZNF155, ZNF202, ZNF239, ZNF341, ZNF346, ZNF384, ZNF473, ZNF558, ZNF598, ZNF622, ZNF689, ZNF74, ZRANB2, ZRSR2
Column: pone.0078919.s003.xlsx-modules_1_dataset-Unnamed_5

Genes (11): BICRAL, CACHD1, FOXP3, GIGYF2, NAV1, NFAT5, RANBP10, RBM12, TBC1D4, TSEN2, ZMIZ1
Column: pone.0078919.s003.xlsx-modules_1_dataset-Unnamed_6; pone.0078919.s003.xlsx-modules_union_2_datasets-mRNA_expression_SNPs_union

Genes (13): CDA, DBN1, GATD1, NCAPD3, NIPBL, ODF2L, PHF23, PIPOX, PRSS23, RECQL4, TMEM222, TRAPPC4, ZNF598
Column: pone.0078919.s003.xlsx-modules_1_dataset-Unnamed_7

Paper: PMC3827084 (part 1 of 8)
